Paper: PMC9891863
Gene lists read by software from the paper's tables and supplementary files (Rummagene). Names were converted to human gene symbols, whatever the organism studied; row order is not kept.

Column: TCA-14-407.nxml--Unnamed_0
Caption: was reduced and associated with better OS in LUSC. In contrast, the levels of FAM**1**  The potential RBPs of LINC02323GeneILF3KHDRBS1LIN28BLSM11NONONUMA1PCBP2PRPF8PTBP1RBFOX2RBM27SAFB2SF3A3SF3B4SLTMSMNDC1SND1SRSF1SRSF7SRSF9TAF15TARBP2TNRC6ATRA2AU2AF2XRN2
Genes (26): HNRNPA1 IGF2BP2 DKC1 HNRNPU GTF2F1 DDX3X FMR1 HNRNPC FXR1 HNRNPK HNRNPM FKBP4 BCCIP HNRNPUL1 DDX42 IGF2BP3 CSTF2T FBL FUS EIF4A3 EIF4G2 AUH BUD13 FAM120A DGCR8 FXR2

Column: TCA-14-407.nxml--HR_of_OS_1
Genes (26): SND1 SF3B4 SRSF7 KHDRBS1 SRSF1 PCBP2 SLTM LIN28B U2AF2 RBM27 SAFB2 TRA2A SRSF9 SF3A3 PRPF8 LSM11 RBFOX2 SMNDC1 XRN2 PTBP1 ILF3 NUMA1 NONO TNRC6A TAF15 TARBP2

Column: TCA-14-407-s001.docx-0-CREB3L1
Caption: assessed the potential targets of miR‐1343‐3p and miR‐6783‐3p predicted by miRDB (Supporting Information, Table **S1**)  Table S1. The common targets of miR‐1343‐3p and miR‐6783‐3p Table S2. The positively correlated genes with L1CAM  Click here for additional data file
Genes (7): BDNF L1CAM QSER1 RASA2 CELSR2 ITGA5 PCBD1

Column: TCA-14-407-s001.docx-0-HOXA7
Genes (7): THBS3 DLGAP3 PTPRJ ZNF704 LASP1 NDEL1 PALM2AKAP2

Column: TCA-14-407-s001.docx-0-TP73
Genes (6): IL31RA PTPRT NIPAL3 HIPK1 PTPN4 SMC3

Column: TCA-14-407-s001.docx-0-HIPK1
Genes (7): PTPN4 GABPB1 SLC41A1 IL31RA ATXN7L3 SHISA7 PLXDC2

Column: TCA-14-407-s001.docx-0-UBE3B
Genes (7): AMN1 TGFBR1 KCNA5 ABCC1 CAMK1D RPP14 PEPD

Column: TCA-14-407-s001.docx-0-TOB2
Genes (7): MTF1 CTSA TRIM35 LARGE1 TMIGD3 KIAA2013 ABLIM2

Column: TCA-14-407-s001.docx-1-FADS3
Genes (7): PLN PCDH1 IL11 PPP1R18 CRELD1 PDCD6 CHRNB1

Column: TCA-14-407-s001.docx-1-XDH
Genes (6): COL17A1 GSDME CMTM6 AXL LAMC2 FBXO2

Column: TCA-14-407-s001.docx-1-ITGA3
Genes (7): PXN MICAL2 CMTM7 PTTG1IP C1QTNF6 ACTN1 ACOT11

Column: TCA-14-407-s001.docx-1-ITGB3
Genes (6): ITGB1 ADAM8 SERINC2 ACTB TUBB3 EXT2

Column: TCA-14-407-s001.docx-1-KRT81
Genes (7): TPD52L2 TMEM121 BCAR3 TIMP3 ZDHHC8 BAIAP3 B3GNT3

Column: TCA-14-407-s001.docx-1-STMN3
Genes (6): RTN4R PMEPA1 KCNIP3 TGFBI CDH3 NT5E

Column: TCA-14-407-s001.docx-1-CAMK2N1
Genes (6): PSORS1C1 WNT7A PTPRU CHPF CDC42EP5 HHIPL1
